Paper: PMC7927379
Gene lists read by software from the paper's tables and supplementary files (Rummagene). Names were converted to human gene symbols, whatever the organism studied; row order is not kept.

Column: 12864_2021_7476_MOESM1_ESM.txt--B
Caption: same. All the specific significant genes of each breed are shown in Additional file **1**  Additional file 1. Significant genes of 24 breeds
Genes (111): AARS2, ACKR2, ACSBG1, ACTB, ANO10, ANTXR2, ARFGEF2, ARHGAP15, ARPC1B, ATP2C2, ATP8A2, ATP8B1, ATR, BAIAP2L1, BECN1, BIN1, BRI3, CADM2, CALML4, CAMTA1, CD109, CDH13, CDYL, CDYL2, CFAP299, CKMT2, CMIP, CNIH3, CNTNAP5, COX7C, CPED1, CSF2RB, CTNNB1, CUX2, DENND2B, DEPTOR, DOCK4, DRC10, EDIL3, ESRRG, FA2H, GLI2, GSE1, HHLA2, HLX, HYI, IKBKG, KCNK12, KCNMA1, KIAA0513, KPNA7, KSR2, KYNU, LAMA1, LDB3, LMO1, LRMDA, LY86, MAD1L1, MARK1, MBTPS1, MDFIC, NBEA, NMNAT3, NOS1, NRIP3, NUDCD1, OPN4, PAQR5, PLCG2, PLVAP, PLXNA2, PPFIBP2, PRDM11, PTPRM, QTMAN, RBFOX2, RHOQ, ROBO1, ROBO2, RPS23, SDK1, SDS, SETBP1, SLC14A1, SMURF1, SPATA17, SPRING1, SRRM4, SSBP2, SSPN, SYT9, SZT2, TAF1C, TECPR1, TENM2, TMEM163, TMEM9B, TPCN1, TRAK1, TSPAN12, TSPAN18, TUB, ULK4, USP12, VPS13D, VSTM2A, XRN1, ZBED8L, ZMIZ1, ZZEF1

Column: 12864_2021_7476_MOESM1_ESM.txt--BH
Caption: same. All the specific significant genes of each breed are shown in Additional file **1**  Additional file 1. Significant genes of 24 breeds
Genes (120): AAGAB, ABR, ADAMTS18, ALPK2, ANXA9, AP3B1, APCDD1, ATG10, BFSP2, BMP6, CACNA1I, CACNG2, CDH13, CDH22, CDYL2, CILP, CLASP1, CLSTN2, CMIP, CNTNAP5, COL27A1, CORO2B, COX4I1, CRISPLD2, DLG5, DLGAP1, DNAJC11, DPF3, DPP10, DSP, EDIL3, ERCC3, ESYT3, FGF18, FMOD, GHRHR, GLB1L2, GLCE, GLI2, GMDS, GRID1, GSE1, HAVCR2, HNF4A, IL34, JAM3, KCNIP1, KCNMA1, KIAA0513, KLC3, LDLRAD3, LGALS1, LRMDA, LRPPRC, LY86, MARCO, MEGF11, METTL4, MGAT5, MICALL1, MINDY1, MINDY4, MTSS2, NCAPD3, NCF4, NTM, OCSTAMP, PAPLN, PAQR5, PLCG2, PLEKHD1, PPM1N, PPP1R21, PREX1, PRKCE, PVALB, RAB6B, RAB7B, RAD51B, RASGEF1B, RASGRF2, RCAN2, RFC3, RGS6, RTN2, RXFP1, SAMD12, SAMD8, SHROOM4, SIX2, SLC45A1, SLC45A3, SLIT3, SMAD3, SMOC1, SNX30, SOX10, SOX5, SPSB1, STAU1, STK10, SULF2, TEF, TF, TFCP2L1, THSD4, TMEM163, TMEM184B, TRIOBP, TTC21A, VAC14, VPS13D, VPS26B, WWC1, ZBTB38, ZBTB7C, ZDHHC7, ZNF532, ZSWIM1, ZZEF1

Column: 12864_2021_7476_MOESM1_ESM.txt--CA
Caption: same. All the specific significant genes of each breed are shown in Additional file **1**  Additional file 1. Significant genes of 24 breeds
Genes (101): ABR, ACCS, ADAMTS7, ADGRG6, ADK, AMBRA1, AOAH, ATP10B, ATP2B4, ATP8A2, BCAT1, BMP6, BPHL, CADPS2, CAMTA1, CD82, CDYL, CFAP299, CFAP73, CFDP1, CFTR, CHD1L, CLSTN2, COL14A1, CPED1, CRYBA1, CSTPP1, CTTNBP2, CYTH3, DDX54, DEPTOR, DGKZ, DLGAP1, DOCK4, EPB41L4B, EPHB1, ESYT3, EXT2, FA2H, FAM161B, FAR2, GABRP, GALNT16, GRM1, ITPRID1, KCND2, KSR2, LMNTD1, LRP1B, MAP4K3, MATCAP2, MTIF3, MTUS2, NOS1, NTM, OPCML, P3H1, PALM2AKAP2, PAPLN, PAPPA, PDE3A, PHACTR2, PKHD1, PLXNA2, POLR3A, PRKG2, PRXL2A, PTPN3, PTPRJ, PTPRT, RAB32, RHAG, ROBO1, RPH3AL, RUNX2, SACS, SAMD12, SCMH1, SDK1, SH3PXD2B, SLC46A3, SLC8A1, SLIT3, SPTBN1, SRRM4, SSPN, SUSD1, SYT13, TGFB3, THSD7B, TNFRSF9, TNRC18, TTLL5, UTRN, VSX2, WFDC1, WWOX, YLPM1, ZBTB7C, ZMIZ1, ZNF410

Column: 12864_2021_7476_MOESM1_ESM.txt--CL
Caption: same. All the specific significant genes of each breed are shown in Additional file **1**  Additional file 1. Significant genes of 24 breeds
Genes (66): AASS, ACCS, ADCYAP1R1, ANKRD44, ATP8A2, BIN1, BMPER, C1QTNF2, CADPS2, CCK, CCSER2, CFAP73, CLSTN2, COL14A1, CRISPLD2, CSMD3, DCUN1D4, DDX54, DEPTOR, DHX35, DLGAP1, DPYS, EGFR, ESYT3, EXT1, EXT2, GABRB2, GLI2, GRID1, GTPBP1, HSD17B2, ITPR2, ITPRID1, KCNAB2, KCNMA1, KSR2, LAMA1, LRMDA, MAP2K5, MINDY4, OPCML, OXR1, PDE1C, PDGFRA, PHACTR2, PICK1, PIK3C2G, PLCG2, PRKCE, PTPRM, RBFOX2, RRP15, SCFD2, SEC61G, SLC7A1, SLC8A1, SLIT3, SNCG, SNX8, SPRING1, ST8SIA5, SUN2, TESC, TOX2, UTRN, ZDHHC7

Column: 12864_2021_7476_MOESM1_ESM.txt--D
Caption: same. All the specific significant genes of each breed are shown in Additional file **1**  Additional file 1. Significant genes of 24 breeds
Genes (100): ABI3BP, ABR, ACCSL, AEBP2, ANO10, AOAH, AP3B1, APCDD1, ARHGAP15, ARHGEF28, ARK2C, BRI3, BRINP3, CADM2, CAMTA1, CCNA1, CDH22, CMIP, CNTNAP5, COL27A1, CSTPP1, CTNNBIP1, DCLK1, DFFA, DLGAP1, EFEMP1, EPG5, EPHB1, EXT1, FKBP15, FOXK1, FSHR, GBE1, GNA12, GRAP2, GRB10, GRID1, H6PD, HYI, IMPG2, IQGAP2, ITGA11, KIF5C, KYNU, LDB3, LHFPL2, LMTK2, LRMDA, LTBP2, MAP3K5, MAPT, MATCAP2, MEGF11, MPP3, MYO1C, MYO9A, NEURL1B, NMNAT3, NOX5, NTAN1, NUDT17, OPN4, P2RX1, PAQR5, PCIF1, PHACTR2, PIAS3, PIEZO2, POLR3C, PPP4R1, PREX1, PTPRJ, QTMAN, RAB7B, ROBO2, SACK1F, SCD5, SCFD2, SCN5A, SDK1, SERINC5, SETBP1, SH2D4B, SLC13A1, SLC8A1, SLC9A9, SMG6, SRRM4, STK38L, SULF2, SUPT6H, SV2C, SZT2, TGFB3, TMEM163, TSPAN18, TTC7A, ULK4, WWOX, ZNF335

Column: 12864_2021_7476_MOESM1_ESM.txt--DC
Caption: same. All the specific significant genes of each breed are shown in Additional file **1**  Additional file 1. Significant genes of 24 breeds
Genes (75): ABR, ADGRG7, ANKRD12, AOX1, ARHGEF28, ATP10B, ATP8A2, CAMTA1, CDYL, CIB2, CNTN2, COLGALT1, CSF2RB, DCLK1, DOCK4, DPF3, ENPP5, FAM151B, GLB1L2, GMDS, GRB10, GRID1, GSE1, IKBKG, IMMP2L, ITGA9, LHFPL2, LRRN3, LY86, MAP2K5, MBD5, MEGF11, MYO9B, NEDD4L, NEK8, NRG3, NTM, NXNL1, OAS1, OAS2, OPCML, P3H1, PALM2AKAP2, PGLS, PHF12, PIK3C2B, PLEKHA6, PPP1R21, PTPRJ, PTPRM, RAB34, RCAN2, REN, SERINC5, SETBP1, SH2D4B, SLC14A1, SLC1A2, SMAD6, SNX19, SOX13, SSBP2, STK4, SUPT6H, SUSD1, TAF1C, TESC, THSD4, TPM4, TRAF4, UBAP1L, WWC1, ZMIZ1, ZNF691, ZSWIM1

Column: 12864_2021_7476_MOESM1_ESM.txt--EH
Caption: same. All the specific significant genes of each breed are shown in Additional file **1**  Additional file 1. Significant genes of 24 breeds
Genes (61): AAGAB, ACP2, ACTL7B, ADAMTS18, ADAMTS7, ALPK2, AOX1, ARPC1B, BCO1, BRINP3, CALB2, CDH13, CIMIP4, CMIP, CSTPP1, CTTNBP2, DDB2, DHX35, ERGIC1, HOMER1, IMMP2L, ITPR2, KCNAB2, KCNG4, KPNA7, LHFPL2, LMNTD1, LOXHD1, LPIN2, LRMDA, LRP4, MAP2K5, MEGF11, NAGS, PACSIN3, PALM2AKAP2, PEX16, PIEZO2, PRPF8, PTCHD4, PTPN3, RPH3AL, SCFD2, SLC12A5, SMAD3, SMG6, SOX5, SPI1, SRBD1, SRRM4, ST3GAL2, STAG1, SVEP1, TECPR1, THSD4, TOMM34, TRAM2, UBAP1L, WWOX, ZFYVE26, ZNF662

Column: 12864_2021_7476_MOESM1_ESM.txt--FJ
Caption: same. All the specific significant genes of each breed are shown in Additional file **1**  Additional file 1. Significant genes of 24 breeds
Genes (110): AAGAB, ADCY9, ADK, ALPK2, AMBRA1, ANKRD34A, ANXA11, APH1A, ATP8A2, ATP8B1, BAIAP2L1, BIN1, CA14, CAMTA1, CCDC60, CCNF, CD82, CFAP73, CHLSN, CHST12, CIT, CLASP1, CLCN6, COL8A1, CORO2B, CRAMP1, CREBBP, CSF2RB, CSTPP1, CTTNBP2, CUX2, DENND4A, DHRS3, DTX1, EML6, ENSA, EPHB1, ERGIC1, GHRHR, GJA5, GLI2, GLIS2, GRIFIN, H6PD, IQCH, ITGA11, KAT6B, KCNIP1, KCNMA1, KSR2, LRMDA, LTBP2, MALT1, MAP2K1, MCL1, MCU, MEGF11, MICALL1, MINDY4, MRPS22, MTOR, NCALD, NEDD4L, NOS1, NRG3, NRXN1, OAS1, OAS2, PAM16, PAMR1, PI4KB, PKHD1, PMS2, PPFIBP2, PPIF, PRUNE1, PTPMT1, PTPRJ, PTPRM, RAB31, RBM19, RGS6, RNF216, RPL26L1, RUNX2, SCFD2, SETBP1, SFTPD, SH2D4B, SLC17A5, SLX4, SMAD3, SOX10, SPMIP7, SPRING1, SZT2, TEF, TENM2, THSD4, TMCC2, TMPRSS6, TPCN1, TSPAN18, TTC7A, TUFT1, UBALD1, VEGFA, ZC3H7B, ZCCHC24, ZMIZ1

Column: 12864_2021_7476_MOESM1_ESM.txt--HB
Caption: same. All the specific significant genes of each breed are shown in Additional file **1**  Additional file 1. Significant genes of 24 breeds
Genes (143): ACCSL, ACP2, ADAM11, AEBP2, ANKRD44, ARFGEF2, ARHGAP15, ARHGEF28, ARPC1B, ATP2A3, ATP2C2, ATP8A2, BBS9, BIN1, BMPER, CACNG2, CAMK1G, CAMKK1, CD44, CDH22, CFAP299, CHLSN, CIB2, CNTNAP5, COL14A1, CORO2B, CRYBA1, DCLK1, DDB2, DEPTOR, DHX35, DPH1, DPP10, EBNA1BP2, ESYT3, EXT1, EYA2, EYA4, F13A1, FA2H, FAM117B, FAM222B, FOXI1, FOXK1, GABRP, GBE1, GLB1L2, GLI2, GNA12, GPR39, GRIA2, GRIFIN, GSE1, GTF3A, H6PD, HSD17B2, IFTAP, IL20RA, ITPRID1, KATNAL1, KCNB1, KCNK12, LAMA1, LHFPL6, LRP1B, MEGF11, MGAT5, MIPEP, MTUS2, NBEA, NOS1, NRIP3, NTM, OPTC, PAMR1, PHF12, PIEZO2, PKHD1, PLCG1, PLXNA2, PPFIBP2, PREX1, PTGIS, PTPN11, PTPRJ, PTPRM, PTPRT, RAD51B, RASSF5, RGS6, RGS7, RIMS4, ROBO2, RPH3AL, RTN4RL1, SF3B1, SGSM2, SH3PXD2B, SLAIN2, SLC12A5, SLC13A3, SLC15A5, SLC45A1, SLC7A1, SLIT3, SMAD6, SMG6, SOX5, SPSB1, SSPN, STAU1, STK33, SULF2, SV2C, SZT2, TBC1D2B, TENM2, TFCP2L1, THSD4, THSD7B, TMEM163, TMEM201, TMEM9B, TOX2, TPCN1, TRAK1, TRRAP, TSR1, TTC7A, UBXN4, ULK4, VAC14, VCAN, VPS13B, VPS13D, VWC2, WDFY3, WWC1, WWOX, ZBTB7C, ZC3H7B, ZNF618, ZSWIM1

Column: 12864_2021_7476_MOESM1_ESM.txt--HD
Caption: same. All the specific significant genes of each breed are shown in Additional file **1**  Additional file 1. Significant genes of 24 breeds
Genes (142): AADACL3, AAGAB, ACTB, ADAMTS18, ADK, AKNA, AMBRA1, AOAH, AOX1, ARG2, ARHGEF28, ARK2C, ATP10B, ATP2A3, ATP8A2, BHLHE41, BMAL2, BMP6, BMPR1A, BRINP3, C1QTNF2, C1orf74, CALB2, CAMTA1, CARD11, CD44, CLCN6, CLSTN2, CNTN2, CNTNAP5, COG6, COLEC10, CORO2B, CREBRF, CSMD3, CUX2, DAGLB, DCLK1, DLEC1, DOCK4, DRAXIN, DUSP3, EPHA6, EPS15L1, ERGIC1, EYA2, EYA4, F13A1, FLT1, FOXK1, GMDS, GRIA2, GRID1, GTPBP2, IFTAP, IMMP2L, ITGA9, ITPRID1, KCND2, KCNMA1, KIAA0513, KPNA7, KSR2, LMNTD1, LOXHD1, LRMDA, LY86, MALT1, MAP2K1, MAP2K5, MAPT, MARK1, MATCAP2, MEDAG, METTL4, MGAT5, MINDY4, MTUS2, NHSL1, NRG3, NRXN1, OCSTAMP, OPCML, PALM2AKAP2, PAN3, PKHD1, PPFIBP2, PRDM11, PTPN3, PTPRM, PTPRT, RAB32, RADIL, RASGEF1B, RASSF5, RGS7, RO60, ROBO1, RUNX2, SCFD2, SDK1, SERINC5, SERPINB6, SF3B1, SFTPD, SGCD, SGK1, SH2D4B, SLC12A5, SLC46A3, SLCO2A1, SMAD3, SMAD6, SOX5, SSPN, STK38L, SV2C, SYT9, TENM2, TGFB2, TMEM231, TPCN1, TPM4, TRAF3IP3, TRAK1, TRPC4, TRPS1, TRRAP, TTC1, UBE3D, ULK4, VEGFA, VTI1B, VWC2, WDR59, WNT2, WWC1, WWOX, YLPM1, ZDHHC4, ZMIZ1, ZNF662

Column: 12864_2021_7476_MOESM1_ESM.txt--JHL
Caption: same. All the specific significant genes of each breed are shown in Additional file **1**  Additional file 1. Significant genes of 24 breeds
Genes (67): ACCS, ARHGAP15, ARPP21, ATP2C2, CAMKK1, CAMTA1, CBLB, CCNJL, CCSER2, CDH22, CFLAR, CHD6, CNTNAP5, DGKZ, DLGAP1, ESRRG, EXT2, FAM222B, FGF18, GASK1A, GHRHR, GLI2, GSTA4, ITGA9, ITPR2, KIAA0513, LNX1, LYPLAL1, MINDY4, MYL12A, NCOA5, OPCML, OXR1, PLCG1, PRKCE, PROS1, PSME4, PTPRJ, PTPRM, PTPRT, RGS6, RPH3AL, RTN4RL1, RUNX2, RXFP1, SEC22C, SETBP1, SLC43A2, SLIT3, SLU7, SPTBN1, SS18L2, SV2A, TAT, TAX1BP3, THSD7B, TMEM163, TRANK1, TRPS1, ULK4, VCAN, VPS53, WWOX, ZBTB7C, ZDHHC7, ZNF296, ZNF662

Column: 12864_2021_7476_MOESM1_ESM.txt--JQ
Caption: same. All the specific significant genes of each breed are shown in Additional file **1**  Additional file 1. Significant genes of 24 breeds
Genes (129): ACCSL, ACSBG1, ACTB, ADAMTS18, ADCYAP1R1, ADGRG7, ADK, AEBP2, AIG1, ALPK2, AMBRA1, ANKRD44, ANXA11, APCDD1, ARHGEF28, ATP8A2, BAALC, BAIAP2L2, BICRA, BIN1, C1orf116, CACNA1I, CALML4, CARD11, CBLB, CDH13, CLSTN2, CNTN2, COL27A1, CREB3L1, CRISP3, CSDC2, CSTPP1, CYB5D2, CYTH3, DAGLB, DGKZ, DLEC1, DLGAP1, EDIL3, ENPP5, EPHB1, FCMR, FLT1, FMOD, FNBP4, GLB1L2, GLI2, GTF2A1L, GYPC, IGSF9B, ITGA11, ITGA9, ITPR2, KAT6B, KCNMA1, LMO1, MAPKAPK2, MEGF11, MICALL1, MTUS2, MUSK, NCF4, NEURL1B, NRG3, NTM, OPN5, OSGIN1, P3H1, PALM2AKAP2, PAPPA, PDE3A, PEX16, PEX7, PHACTR2, PHLPP2, PIEZO2, PIK3C2B, PLEKHA6, PLEKHG5, PPFIBP2, PPP1R21, PPP1R37, PRDM11, PRELID3A, PRKCE, PTPN3, PTPRM, PTPRT, RAB31, RADIL, RASSF5, RCAN2, SAMD5, SCARF1, SCFD2, SCN10A, SGCD, SGSM2, SLAIN2, SLC25A38, SLC7A1, SMAD3, SNRPD2, SOX10, SPIRE1, SRBD1, STK4, SV2C, TENM2, THSD4, TLE3, TMEM184A, TOX2, TRIOBP, TSR1, TTC21A, TTC7A, TUBB6, UBE3D, USP46, VPS26B, VWC2, WDFY3, WNT2, WWOX, ZNF541, ZNF691, ZZEF1

Column: 12864_2021_7476_MOESM1_ESM.txt--JX
Caption: same. All the specific significant genes of each breed are shown in Additional file **1**  Additional file 1. Significant genes of 24 breeds
Genes (110): ABR, ACAA1, ACKR2, ACSBG1, ADGRE3, AIG1, ANKRD44, ANO10, AOAH, ARFGEF2, ARHGAP15, ARHGEF28, ATP2A3, ATP6V1E2, ATP8A2, BFSP2, CADPS2, CCDC93, CD82, CDC73, CIB2, CILP, CIP2A, CIT, CLSTN2, COL27A1, COLGALT1, CORO2B, CTDSPL, CUX2, DHX35, DOCK4, EBF1, EML6, EPB41L3, EPHB1, FLT1, FOXP2, GEMIN4, GRB10, IMMP2L, ITGA11, KANSL1, KCNAB2, KCNMA1, KLHL21, LAMA1, LMO1, LRP1B, LTBP2, LYPLAL1, MAP2K5, MAP7, MATCAP2, MBD5, MGAT5, MIPEP, MRPS22, MYD88, NCOA3, NEDD4L, NRXN1, NTM, NXPH2, PDPR, PGLS, PLCG1, PLXNA2, PREX1, PRKCE, PTPRZ1, QTMAN, RAB6B, RASGEF1B, RGS6, ROBO2, RUNX2, SASH1, SIN3B, SLC13A1, SLC13A3, SLC17A5, SLC24A1, SLC8A1, SLIT3, SOST, SPSB1, ST7, ST8SIA5, STAU1, STK33, SULF2, SUPT6H, SV2C, SYNDIG1L, SYT9, SZT2, TENM2, THSD4, TP53I11, TP53RK, TRAK1, TTC7A, UBE3D, UBR5, VSX2, WWOX, ZBTB7C, ZMYND8, ZSWIM1

Column: 12864_2021_7476_MOESM1_ESM.txt--L
Caption: same. All the specific significant genes of each breed are shown in Additional file **1**  Additional file 1. Significant genes of 24 breeds
Genes (80): ACKR2, ADAMTS18, ANKFY1, ANO10, AOAH, APH1A, ATP8B1, AVL9, BMPER, CA14, CADM2, CADPS2, CALML4, CAMK2G, CARD10, CARD11, CDH13, CDH22, CSTPP1, CTTNBP2, DENND2B, DLGAP1, DNAJB9, DOCK2, DUSP22, EMILIN2, EMILIN3, ENSA, EPB41L3, ERCC2, ERGIC1, EYA4, FGF18, GASK1A, GBE1, GGA1, HHATL, HNF4A, ITGA11, JDP2, KCNIP1, KLC3, LAMA1, LIG1, LNP1, LRMDA, MATCAP2, MCL1, MEGF11, MFNG, MGAT5, MTOR, NEDD4L, NPAS1, NPSR1, PLVAP, PPP1R13L, PRDM11, PRUNE1, PTPRJ, PTPRM, PTPRT, R3HDML, RAB34, RPL26L1, SASH1, SLIT3, SPATA18, SSTR3, STEAP3, SULT2A1, TLE3, TSPAN12, TSPAN18, USP12, WNT2, ZMYND8, ZNF410, ZNF662, ZSWIM3

Column: 12864_2021_7476_MOESM1_ESM.txt--LX
Caption: same. All the specific significant genes of each breed are shown in Additional file **1**  Additional file 1. Significant genes of 24 breeds
Genes (35): B3GAT1, CAMTA1, CCDC85A, CD82, COL27A1, COLGALT1, CYFIP2, DISP1, DLG5, FCMR, GASK1A, IQGAP2, KCNIP1, LHFPL2, MSH3, NEURL1B, NTM, NXNL1, OPCML, PGLS, PIEZO2, PSME4, RANBP17, RASSF5, RGS7, SEC22C, SLC45A3, SPTBN1, SS18L2, SSBP2, SV2C, TNFRSF9, TTC21A, UTRN, ZNF662

Column: 12864_2021_7476_MOESM1_ESM.txt--MI
Caption: same. All the specific significant genes of each breed are shown in Additional file **1**  Additional file 1. Significant genes of 24 breeds
Genes (96): ACP2, ALPK2, ATP8A2, B4GALT5, BCKDHB, BCO1, BMERB1, BRINP3, BROX, C1QTNF2, CAMK1G, CAMTA1, CD109, CHD1L, CIMIP4, CLSTN2, CMIP, COL14A1, COL27A1, COMMD9, CORO2B, CSF2RB, CSTPP1, CYTH3, DDB2, DOCK4, DPF3, DRAXIN, ELMO2, EPAS1, EPC2, EXT1, EYA2, GEMIN4, GLB1L2, GMDS, GRB10, HIGD1B, KCNMA1, LRMDA, LYPLAL1, ME1, MEI1, METTL4, MGAT5, MIA3, MTUS2, NCF4, NEDD4L, NEK8, NHSL1, NKTR, NUP58, NXN, PACSIN3, PALM2AKAP2, PAPPA, PICK1, PIEZO2, PLOD1, POLR2F, PREX1, PTCHD4, PTPRJ, RAB34, RAD51B, RADIL, RASGEF1B, RASGRF2, RBAK, RGS3, RGS6, SATB2, SKOR1, SLC12A5, SLC13A1, SLC4A1, SNX30, SRBD1, SRRM4, SSPN, ST3GAL2, SULF2, SUPT6H, TENM2, TOX2, TRIOBP, UBE3D, ULK4, VAC14, VAT1L, VPS26B, WFDC1, ZNF483, ZNF618, ZNF662

Column: 12864_2021_7476_MOESM1_ESM.txt--MMS
Caption: same. All the specific significant genes of each breed are shown in Additional file **1**  Additional file 1. Significant genes of 24 breeds
Genes (83): ACTB, ACTN1, AIG1, ALCAM, ALG5, ALX4, ASIC5, ATF4, ATXN7L3, BCO1, BMAL2, BRINP3, CADM2, CAMTA1, CDC73, CDS1, CDYL, CFDP1, COL27A1, CREB3L1, CRY2, CSRNP1, DCUN1D4, DDC, DLGAP1, DPF3, DUSP22, EBF1, ECT2L, EFTUD2, EIF3L, F13A1, FA2H, FGF18, GLI2, GTPBP1, GUCY1A1, HVCN1, IFT81, IKZF1, IRF4, ITGB3, LAMA1, LDB3, LMTK2, LRRC66, MAPK8IP1, NCALD, NHSL1, OPN4, P2RX7, PAMR1, PDGFB, PHACTR2, PICK1, PIK3CD, PKHD1, PPFIBP1, PPIF, PTPRM, RALBP1, RANBP17, RBAK, RGS6, SDK1, SLIT3, SMAD9, SNRK, SPRING1, SSTR3, STK38L, SUN2, TF, TNFRSF9, TRIOBP, TRPC4, UBR5, UTRN, VPS13B, WDFY3, WHRN, WWC1, ZMIZ1

Column: 12864_2021_7476_MOESM1_ESM.txt--P
Caption: same. All the specific significant genes of each breed are shown in Additional file **1**  Additional file 1. Significant genes of 24 breeds
Genes (102): ACO2, ACTR3, AEBP2, ARPC1B, ATP8B1, BAIAP2L1, BHMT, BRI3, CADPS2, CAMTA1, CCNJL, CD44, CDYL2, CFTR, CKMT2, CLOCK, CLSTN2, CMIP, COL14A1, CPED1, CSTPP1, DCAF5, DEPTOR, DNAJC11, DOCK4, EDIL3, EMILIN3, EPB41L3, EPRS1, ESRRG, FOXP2, FSHR, GAN, ITGA11, KCNIP1, KCNK12, KIAA0513, KPNA7, KSR2, LRP1B, LYPLAL1, MAPT, MEGF11, MLH1, MTUS2, MYO9A, NBEA, NMNAT3, NOS1, NTM, NXN, OAS2, OPCML, PAMR1, PAQR5, PDE1C, PLEKHG5, PLVAP, PLXNA2, PRDM11, R3HDML, RAB29, RAB34, RAD51B, RASGEF1B, RBM19, RBPJL, RCAN2, REN, RIMS4, RPH3A, RPS23, SCFD2, SCN10A, SCN5A, SDK1, SGO2, SH3BGRL2, SIX2, SLC1A2, SLC41A1, SLC9A9, SMURF1, SOX13, SPATA18, SRRM4, SUSD6, TEC, THSD4, TMEM161B, TMEM165, TOX2, TPCN1, TRANK1, TSPAN12, TSPAN18, USP46, VCAN, WNT2, XRN1, ZC3H7B, ZMIZ1

Column: 12864_2021_7476_MOESM1_ESM.txt--PD
Caption: same. All the specific significant genes of each breed are shown in Additional file **1**  Additional file 1. Significant genes of 24 breeds
Genes (85): ARHGAP15, ARHGEF28, B3GAT1, BIN1, BMP6, BSPRY, C2orf76, CDH13, CFAP70, CLSTN2, CMIP, CNTNAP5, CORO2B, CPE, CSF2RB, CSMD3, DEPTOR, DPYS, DSCC1, ECD, EFTUD2, ELOVL5, ETV4, EXT1, FA2H, GAN, GLB1L2, GRID1, GSTA4, HDHD3, IL20RA, ITGA11, KCNMA1, KCTD3, KIAA0513, KIAA1958, KIF18B, KIF5C, LDB3, LHFPL2, LRP1B, MBD5, MEI1, MGAT5, MPP2, MTCL1, MTUS2, MYOZ1, NEURL1B, NHSL1, NTM, OAS1, OAS2, OPCML, OPN4, OXR1, PAQR3, PHACTR2, PIAS1, PLEKHM1, PTPN11, PTPN3, PTPRJ, PTPRM, QTMAN, RAB12, RBPJL, SLC12A5, SLC7A1, SLIT3, STK3, SUSD1, SV2C, SYBU, TENM2, THSD7B, TLE3, TMEM163, TMPRSS6, VAC14, WWOX, ZDHHC7, ZMIZ1, ZNF618, ZSWIM1

Column: 12864_2021_7476_MOESM1_ESM.txt--SH
Caption: same. All the specific significant genes of each breed are shown in Additional file **1**  Additional file 1. Significant genes of 24 breeds
Genes (95): AARS2, ACOT4, ACSBG1, ATP2C2, ATP6V1C1, BAALC, BAIAP2L1, BAIAP2L2, BICRA, CACNA1I, CD44, CDH13, CREB3L1, CREBRF, CSRNP1, CYTH3, DISP1, DOCK2, DPF3, DPP10, EPHB1, EXT1, FAM117B, FBXO30, FGF21, FLVCR2, GABRP, GLCE, GLI2, GNAL, GTPBP1, HSD17B2, ITGAE, JDP2, KCNG4, KCNIP1, LCP2, LNX1, LRMDA, LTBP2, MAP4K3, MIA3, MIDEAS, MRPS18A, MRTFA, NCALD, NCBP3, NTM, OXR1, PAMR1, PAQR5, PAQR8, PICK1, PIEZO2, PKHD1, PLCG2, PLCL1, PLEKHA6, PLEKHD1, PMS2, POLR1C, PTPRM, RAB7B, RAD51B, RANBP17, RASGEF1B, RGS22, RGS6, RNF216, RSPH9, SCD5, SEC22C, SGSM3, SLC8A1, SLIT3, SOS1, SPATS2L, SS18L2, SUN2, SV2A, TEF, TENM2, TMEM150C, TTC21A, TTLL5, VAT1L, VSX2, WWC1, WWOX, XPO5, ZBTB7C, ZC3H7B, ZKSCAN5, ZNF394, ZZEF1

Column: 12864_2021_7476_MOESM1_ESM.txt--SMS
Caption: same. All the specific significant genes of each breed are shown in Additional file **1**  Additional file 1. Significant genes of 24 breeds
Genes (113): ACCSL, ACKR2, ACTN1, ADAMTS18, ADGRF5, ALOX5AP, ARPP21, ASPA, BCL9, C1QTNF2, CAMK2G, CDS1, CHLSN, CLASP1, CNIH3, COMMD9, CPE, CPED1, CTNS, CYFIP2, CYP2W1, DCAKD, DESI1, DGKZ, DHX34, DLEC1, DOCK4, EBF1, EEPD1, ENOPH1, ENTHD1, FMNL1, FSHR, FSTL5, G6PC3, GASK1A, GMDS, GRAP2, GRB10, GRID1, HDAC5, HSD17B12, HYCC2, IKZF1, ITGA9, ITPRID1, KCNAB2, KCNMA1, KIT, KLHL2, KLHL21, LDLRAD3, LHFPL6, LRMDA, LYPLAL1, MAPT, MINDY4, MTUS2, MYD88, MYO9B, NBEA, NHLRC3, NXPH2, P3H1, PAPPA, PIAS2, PKHD1, PLXNA2, POLR1C, PPCS, PPIH, PPP1R21, PRDM11, PRPF8, PRR5L, PTPRT, RAD51B, RASGEF1B, RCAN2, RGS3, RNF216, SACK1F, SAMD12, SDK1, SERPINB6, SLC25A17, SLC8A1, SLIT3, SMOC1, SOX5, SPATS2L, SYT13, TFAP2B, TFCP2L1, TMEM150C, TMEM45A, TMEM9B, TNRC6B, TP53I11, TRPV3, TSPAN18, TTC7A, TTLL5, UBTD2, ULK4, USPL1, VAT1L, WWC1, WWOX, XPO5, ZBTB7C, ZC3H7B, ZMIZ1

Column: 12864_2021_7476_MOESM1_ESM.txt--SW
Caption: same. All the specific significant genes of each breed are shown in Additional file **1**  Additional file 1. Significant genes of 24 breeds
Genes (40): ACCSL, ADCYAP1R1, ALG5, ANKRD34A, BCO1, CCDC60, CD44, CDH13, CDYL2, CHST1, CLASP1, CMIP, CSDC2, DGKZ, DPF3, DYNLRB2, GAN, GJA5, HSDL1, LRMDA, LTBP2, MBTPS1, MED13L, NOS1, PAMR1, PCCB, PEX16, PRDM11, PTPRT, SLC17A5, SLC1A2, SLIT3, SMAD9, SYT13, TESC, THSD4, TRPC4, WFDC1, WWOX, ZDHHC7

Column: 12864_2021_7476_MOESM1_ESM.txt--SZ
Caption: same. All the specific significant genes of each breed are shown in Additional file **1**  Additional file 1. Significant genes of 24 breeds
Genes (85): ABCG8, ACTN1, ALPK2, ANGPT1, ARPC1B, ASB3, ATP2C2, ATP8A2, CA6, CAMTA1, CCNJL, CHD1L, CNTN2, COL12A1, COL14A1, CYTH3, DEPTOR, EIF3F, ESYT3, GALNT16, GRAP2, GRB10, GRID1, GSE1, HEYL, ILK, KCNIP1, KCNK12, KPNA7, KSR2, LMO1, LRP1B, LYPLAL1, MAPT, MARK1, MARVELD3, MEGF11, MGAT5, MINDY4, MTA3, MYO9A, NMNAT1, NRIP3, NTM, OPN5, P3H1, PEX3, PHACTR2, PLXNA2, PPFIBP2, PRDM8, PTPRT, RASGEF1B, RGS6, RGS7, ROBO2, RPS6KL1, RRP8, SACK1F, SAMD12, SCN10A, SCN5A, SIX2, SLC60A1, SLC8A1, SMOC1, SNX8, SPATS2L, SPSB1, SYT9, TFCP2L1, THSD4, THSD7B, TMEM201, TMEM9B, TNFRSF9, TRRAP, TSPAN18, USP12, UTRN, WWOX, ZBTB7C, ZDHHC4, ZNF618, ZNF691

Column: 12864_2021_7476_MOESM1_ESM.txt--Y
Caption: same. All the specific significant genes of each breed are shown in Additional file **1**  Additional file 1. Significant genes of 24 breeds
Genes (70): ABR, ACAA1, ACO2, AOAH, ATP8A2, BCAT1, BMPER, C1orf116, CAMK1G, CAMTA1, CASZ1, CDH13, CNIH3, COL14A1, COL8A1, CTDSPL, CTNNB1, DEPTOR, DLEC1, DLGAP1, EMILIN2, EPB41L3, ESRRG, EXT1, FOXK1, GAN, GNAL, GOSR1, GSE1, HEYL, ITGA9, ITPRID1, JDP2, KIF1B, KIF5C, KSR2, LAMA1, LDLRAD4, LRP1B, MATCAP2, MBD5, MYD88, MYH11, NMNAT1, NPSR1, NXN, PLCD1, PPP4R1, PTPRM, RAD51B, RASGEF1B, RBAK, RBFOX2, RIMS4, SGK1, SLC22A13, SLC25A38, SPSB1, ST13, THSD4, TOX2, TRANK1, TSPAN18, ULK4, VILL, VPS13D, WFDC1, WWOX, ZDHHC7, ZNF687
